Paper: PMC13739724 (part 1 of 2)
Source: Rummagene, which extracts columns of genes from supplementary tables. Genes are given as human symbols even where the study used another organism, and not in the table's order.

Column: 41598_2026_65222_MOESM4_ESM.xlsx-7g-targets-TargetScan
Genes (474): C6orf89, STT3B, PDIA5, LMO1, SDC1, ESR2, CLSTN1, GNG12, NEUROD6, OTUD1, KIF5C, ERN1, SLC38A2, DCUN1D3, TCF4, NAALADL2, XYLT1, RPS25, PLXNA1, NCOA2, FECH, MED13, ACTR3, GADL1, KCNJ6, RPTOR, LARP4, NTNG1, ST8SIA1, FMR1, PTCH1, ABI2, SRSF10, NRG1, NAA15, PHF3, APP, TIGD6, TTF2, KMT2D, SETBP1, IL6ST, MBNL3, HERC1, ADNP, PDK3, TMEM170B, SMIM12, NDUFB4, EGFR, SUGT1, FLRT2, CDH4, METTL3, STAC2, WAC, OSBPL6, KPNA2, TACC1, CADM3, ADGRG3, USP47, AZI2, IL1RAP, CPSF2, CARM1, CAD, TMEM263, SETD9, GPR180, BEND3, FBXL19, SNRPB2, RPS6KA6, LCOR, VANGL1, C3orf70, SCAMP1, C11orf87, HIF1AN, SLC25A12, UCK2, IL22RA2, TBC1D23, SLITRK5, TACR3, TRAPPC13, SORL1, KLF4, RPS6KA2, TRPV2, RFX4, TMEM130, VDR, PPP3CA, RAPGEF2, VPS54, BCL2, IGF2BP2, GOLGA5, PTAR1, ETNK1, ADCY7, SLF2, ADO, SYNGAP1, RNF213, FGF13, COG3, XKR4, HS3ST1, SSBP3, BACE2, NFATC2, TRA2B, SFXN5, GOLGA1, PURB, ABR, LIN7B, RAB40B, TBP, ZNF324, ZBTB33, CLASP2, NID1, SF3B3, PRDM6, RHO, LCK, GJA1, ANO5, TBC1D30, PGRMC2, DYRK4, LRRC55, ERLIN2, GRIP1, PPP2R5C, MEA1, RIF1, VTA1, CABYR, BARHL1, IFTAP, GPM6A, NSL1, EI24, CDH13, NPFFR1, ARID3A, GLG1, DHDDS, GPR171, PDHX, VAV2, ZFAND5, RGS7BP, HELZ, RHOB, MAP3K2, MACROD2, SLAIN2, STAG2, SPRY1, VCPIP1, MCL1, KITLG, WIPI2, ST8SIA2, CCR5, AGFG1, MTUS1, B3GLCT, PABIR2, ARHGEF3, CCNB1, MAP3K1, UBE2I, ZBTB49, LIN28B, ANKS1A, LHX2, SRSF4, YIPF5, SH3GLB1, DAB2IP, GINS2, MARK4, GRB10, TBX15, QSER1, MYT1L, SCRN1, TMEM151B, CUL3, MBNL2, SDAD1, KAT7, MOSPD1, UNC5C, HSPH1, MTMR6, KCTD15, ACVR1B, AXIN1, OCRL, KLF3, EPG5, FKTN, KNTC1, AAK1, FRMPD4, NUP153, ALG14, MR1, SOCS5, PLEKHG7, LRRC7, TOB2, PSME4, DRC5, TANC2, TMEM167A, ARHGAP42, GOT1, ATL2, RRAS2, DEPDC5, CCNK, RALGPS1, PITPNC1, BTBD2, GRK3, COG5, RNF115, PBRM1, TNRC18, ANKRD17, BPTF, KCNA7, DAZAP2, MOSPD2, TM9SF3, NMT1, TSPAN3, SPRTN, JDP2, MEF2C, MBD2, SLC9D1, RICTOR, ITGB1, ASAH2, STUM, PHC1, SAMTOR, GNPDA2, SUDS3, GPR153, SEC62, EYA4, HMCN1, NUDT16L1, HTR7, G3BP1, H2AJ, MAML2, RALGDS, FSTL4, CFAP97, KCNB1, PRDM12, ZNF471, PARVA, TET2, SYT4, SYNDIG1, PDE7A, CCDC186, CPNE3, BICD1, POLR2J, CIMIP2A, MYCT1, NAIP, PAWR, PPP6R3, ACTN4, RPL7A, WDR72, BAP1, GRIK3, RCL1, PDCD6, APPL1, COL19A1, FNBP1L, PALS1, CLCN4, WDR31, EPHA3, HOXB4, CREB3L1, YY1, KAT5, MYPN, PAM, ATAD2B, TOP2B, TAF4, RAB5C, CFAP43, NLGN3, FLRT1, PCBP4, ACTR10, SPAG9, PDGFRA, FOXO1, PITPNM3, LSM14A, KRT82, ATP5MJ, SLC6A11, GPALPP1, ANKRD61, KLHL8, BRMS1L, MAVS, PTPRF, PPTC7, STRBP, IL1RAPL1, HNRNPUL2, GSPT1, USP15, STIM2, CHEK2, HMGB2, ESCO2, MYBL1, RDX, R3HDM1, DLGAP3, TRIQK, SSU72, RBM25, CSNK1G3, GAK, PLAG1, SRSF11, EFNA5, KCNA3, SPEN, BTF3L4, ZDHHC15, TLK1, POLH, IKZF5, SNCA, ABHD17C, ZNF169, TMX1, ROBO1, LMX1A, CEMIP, ACTB, SPRED1, ZBTB47, UBE2E2, NEO1, SLC30A5, HK2, DCLRE1C, PRKAB2, RAD9B, DOK1, HMGA2, DDX46, CARNMT1, E2F5, MRRF, BRPF1, PIAS1, PNP, KALRN, CDCA2, FOSL2, ADAM28, SAT1, HOXA4, BASP1, GDAP2, PSMD11, ATM, HDAC9, YTHDC1, HMX3, SALL1, NACC1, ORC4, MAPK6, MAG, DCAF5, NUFIP2, RASSF3, DENND4C, RIMS2, PCNX1, THBD, DERL1, BAALC, SCYL1, GCLC, RNF152, INSM1, TMF1, DGCR2, ETV1, ZNF597, ST18, TPD52L2, TMEM186, NSG2, M6PR, SLC7A6, ZNF143, VKORC1L1, LRRC8B, BTAF1, PRKAA2, FGF2, ARL5A, ACO1, PGM3, RARA, CPEB1, HNRNPA2B1, DNAAF10, RMND5B, ZNF207, KMT2A, MAPK8IP3, GFRA1, AQP4, HIVEP2, ASAP2, PDPN, BTG1, JMY, TSPAN11, MSH6, RAB7A, ITGB5, PHF6, EPC1, CTNND2, IMPG2, PHF13, PPP4R1, ENTR1, NEGR1, PIM1, C1QBP, SLITRK3, SOX11, YOD1, MBOAT2, SLC13A1, PFN2, MED22, SLC34A2, RCN2

Column: 41598_2026_65222_MOESM4_ESM.xlsx-7g-targets-Human_OUD_mRNA_sequencing_data_Seney_at_al_2021
Genes (31): TLK1, DAB2IP, ATP2A2, PDIA5, SLC38A2, RAB5C, KLF4, KCNJ6, RAPGEF2, ARFGEF1, SOCS5, UNC5C, REV3L, ZFAND5, MBNL2, BTG1, PGRMC2, TBP, VLDLR, TMEM130, SAT1, SRSF4, STAG2, R3HDM1, MEA1, MAPK6, FMR1, SPEN, MAP4K3, ATL2, EPC1

Column: 41598_2026_65222_MOESM5_ESM.xlsx-Targetscan-Rat
Genes (250): CCNK, KPNB1, ARIH2, NONO, SMURF1, CRK, ADGRL1, SLC9A7, CSRNP3, CLCN5, NCOR2, POLR3D, SMAP1, IRS1, KLF11, KCNH5, DUSP3, HOXA3, MYCBP, GNRHR, SRSF1, DAZAP1, MCMBP, MDGA2, SHANK3, DOCK11, HOXD10, INO80D, SON, FNBP1L, INHBB, PATL1, CELF6, BCL2L2, ZNF608, USP45, HAS3, ESRRG, ZDHHC18, ANKRD12, TMEM121B, NUFIP2, ARNT, RYBP, NPAS3, KLF7, ELOVL6, GABRB2, BLZF1, KPNA5, DLEC1, TFAP2C, BDNF, CPNE2, SHISA7, NR4A3, WAPL, CTDSPL2, NR2C2, BMP2K, BICD2, SLC35H1, AGO3, THRA, GRIN2B, TIAM1, DVL3, SLC38A2, BCR, RASL10B, TMEM132B, RBM27, PTEN, PURB, PCDH10, FADS3, MAPRE1, FRS2, ARRDC3, FLT1, NFAT5, WDR26, HOXB3, CADM2, HTT, SUSD6, ZNF367, CLASP2, IGSF1, ELAVL3, NFASC, CEP350, ZNF827, PAPOLA, MED1, SVOP, ZMYND11, NAV1, CAMK2G, LGALSL, FOSL2, SPAG9, CHD6, MINDY2, EPHA4, MBNL3, WNT9B, KCTD16, SCN3A, TMOD1, SERTAD4, SNX12, ELAVL2, TRIM66, ARK2C, TRIM2, CNNM4, CREB1, HNRNPK, ERI3, BBX, FZD2, ZXDC, SOBP, PRRT3, KIAA1549, NCOA6, ZBTB16, LCOR, MAP3K2, ATF2, BCL2L11, EIF3J, SH3D19, TENT4B, TBX5, WWC2, KLHL15, DORIP1, VWC2L, TNRC6B, RNF180, GOLGA3, CYTH1, KCTD17, WNK3, CCDC177, GATA6, GALNT1, CAMK2B, TMEM170B, NR5A2, SLC25A1, E2F3, CDC6, L3MBTL3, RHPN2, GTF2H1, MTSS2, AFF4, CTNNBIP1, IL1RAPL1, KLC2, MTF1, HOXA1, PKN2, NR6A1, TENM2, SCARB2, UBXN7, GPAT4, CSMD1, GJA9, NT5DC1, DLGAP2, SDC1, ONECUT1, INSYN2A, STARD13, AAK1, PDE7A, KCNA6, SLC6A19, MTMR3, CEP85L, XRN1, CCDC71L, HDAC4, RAP2A, KCNC3, ANK3, USP46, BTRC, BCL6, RORA, CTDSPL, JARID2, EPHA5, BAZ1B, GPR61, MAP3K7, SMAD2, ANKFY1, MLLT6, IGDCC4, NFIX, PIK3CA, BSN, KLHL29, NUP50, GPCPD1, ACTG1, BACH2, CNOT6, TMEM260, SLC6A5, CBX5, PPARGC1B, LUZP1, E2F7, NACC1, KIF13B, RIMS2, ARSJ, BAZ2B, SMTNL2, EBF2, HCN1, H3-3B, ITGB8, USF2, AGPAT3, CELF2, EPHA8, TMEM183A, CHL1, RORB, TMEM168, VASH1, ST6GALNAC6, RPRD1A, FXR2, HSPA4L, MAPKBP1, LHFPL4, PURG, IFFO2, MYT1L, MTF2, GATA3

Column: 41598_2026_65222_MOESM5_ESM.xlsx-Targetscan-Human
Genes (334): GTF2H1, PURB, PRR15L, ATXN7, NFE2L1, HDAC4, TET2, ANXA7, SHISA7, RAP2A, FLRT2, RPRD1A, LRRFIP1, PALM2AKAP2, ZBTB16, LRRC8B, IFFO2, FNBP1L, ARSJ, MTMR3, E2F7, HOXD10, ST8SIA1, HAS3, NONO, CREB1, CCDC88A, VASH1, HOXA3, H3-3B, CSMD1, POLR3H, TMEM132B, SERTAD4, SVOP, KLHDC10, SAMD14, GCLM, STARD13, GPR61, MANEAL, CSRNP3, EPHA5, GATA6, ANKRD12, BLZF1, ANK1, IL1RAPL1, ARHGEF12, DORIP1, WNK3, SMTNL2, HOXA1, DOCK11, ELAVL2, VWC2L, MED1, PRKAA2, CRLF3, RORB, CADM1, CNOT4, EBF2, GABRB2, TMEM168, SLC6A5, JARID2, FKBP15, CTDSPL2, BDNF, NT5DC1, AAK1, SON, FIGN, TMOD1, PEA15, E2F3, SLC35G1, DLG5, ALPL, ZMYND11, KLF7, ZNF608, BSN, AFF4, TFAP2A, NFIX, HOXB3, TENM2, LANCL1, DAZAP1, ARRDC3, ZBTB43, SPTY2D1, SDC1, NCOR2, ERGIC2, KCNC3, CNNM4, WNT9B, ATXN2, ZFAND5, P3H1, PURG, DGKH, CALCR, BCR, ATCAY, MLLT6, BCL2L14, TBX5, CNOT6, NEDD4, GJA9, CLCN5, RASAL2, USP25, TBC1D22B, JCAD, SLC25A1, PDE4A, RORA, IGDCC4, RNF186, RYBP, CYTH1, KCNH5, TSPAN9, ZC2HC1C, USB1, ACTG1, TGOLN2, GALNT1, XRN1, GATA3, NFASC, KPNB1, DPF2, GOLGA3, ADGRL1, AGO3, TRPC1, NACC1, TFRC, CEP350, EPHA4, MAP3K2, MTF1, NR2C2, THRA, H3-5, TMEM170B, SERPINE1, PIK3CA, TRIM66, KCNA6, BCL2L2, ZNF827, NAV1, HTT, SMAD2, VIRMA, TMEM121B, PTPN4, BBX, ANKFY1, CLASP2, MYT1L, SNX12, LYVE1, SSX2IP, CELF6, GABRB1, FAM76A, CRK, ZXDC, RB1CC1, ST6GALNAC6, BCL6, NR5A2, CDH19, BAZ1B, TMEM167B, GATAD2A, MAPRE1, MCMBP, CTNNBIP1, MAP3K7, IGSF1, SMAP1, WDR26, INSYN2A, RNF180, WBP11, BMP2K, PTEN, LCOR, CAMK2B, CNTNAP5, CCDC71L, EPHA2, SOBP, TFAP2C, SUFU, SLC38A2, MTSS2, INO80D, ESRRG, SNX18, PCDH10, LIX1L, ELAVL3, FRS2, SCN3A, SLC9A7, ERI3, CHL1, ATF2, RHOBTB2, OTUD7A, DVL3, LGALSL, PAPOLA, ZNF280C, NCOA6, NR4A3, ZDHHC18, FADS3, MIEF1, ITSN1, PDE7A, CBX5, KCTD17, PDE12, MYCBP, NR6A1, CASD1, MTF2, MDGA2, RIMS2, SESN3, CCNK, USF2, HNRNPK, TNRC6B, DLGAP2, ZDHHC21, L3MBTL3, MBD5, KPNA5, PPARGC1B, TPP2, SETD9, ARIH2, FOSL2, FXR2, RBMS3, SPAG9, CEP15, HCN1, ANK3, STK35, EPHA8, RBM27, NFAT5, ZNF202, FBXO28, CDK6, ARNT, CAMK2G, ONECUT2, CTDSPL, BTRC, NUFIP2, TBL1X, PRRT3, KLC2, FZD2, DLEC1, BCL2L11, RASL10B, UBE2I, CDC6, TRIM2, KAT6B, CHD6, FBXO30, STRN, IRS1, UNC5B, FLT1, BEND3, LHFPL4, WAPL, SUSD6, KIAA1549, AGPAT3, GPCPD1, ELOVL6, ITGB8, CEP85L, USP46, KCTD16, MAPKBP1, SMURF1, TMEM260, GINS2, SHANK3, WWC2, BICD2, ARK2C, SCARB2, BAZ2B, INHBB, KLHL29, TENT4B, NUP50, ELOVL2, NPAS3, TMEM183A, KLF11, SLC6A19, TIAM1, SRSF1, ONECUT1, PEX5L, SH3D19, ZNF367, MAP3K13, CELF2, UBXN7, BACH2, CADM2, CPNE2

Column: 41598_2026_65222_MOESM5_ESM.xlsx-Targetscan-Rat_Human; 41598_2026_65222_MOESM5_ESM.xlsx-Merge-Rat_Human_2
Genes (232): DLEC1, CSRNP3, FLT1, SVOP, MDGA2, BSN, PDE7A, USF2, HOXB3, AFF4, HOXA3, AGO3, NR2C2, NACC1, CLCN5, GALNT1, KCNH5, NR5A2, HOXD10, VASH1, PIK3CA, LHFPL4, BCL2L11, ZMYND11, CADM2, HNRNPK, ACTG1, KPNB1, SPAG9, SCARB2, ELAVL2, ZNF367, TMEM260, GOLGA3, BMP2K, CCNK, RORB, KCTD16, KPNA5, WNK3, PCDH10, ANKRD12, L3MBTL3, INO80D, ATF2, KLF7, CTNNBIP1, CHD6, GPCPD1, BAZ1B, PURG, HCN1, RPRD1A, NONO, RBM27, TIAM1, LCOR, BDNF, BCL6, EPHA8, HOXA1, TFAP2C, BICD2, CDC6, NFIX, NT5DC1, RYBP, TENM2, NR4A3, WDR26, SLC6A5, USP46, INSYN2A, CBX5, BACH2, SMAD2, UBXN7, MTF1, KCNA6, CEP350, MYT1L, SHANK3, SERTAD4, FRS2, ITGB8, FXR2, TRIM2, RAP2A, SLC9A7, SCN3A, CNOT6, NFAT5, ANK3, SUSD6, HAS3, BCR, SLC25A1, ELOVL6, ZBTB16, PURB, CELF2, WAPL, SRSF1, IL1RAPL1, KCTD17, EBF2, ELAVL3, TMEM183A, MYCBP, VWC2L, LGALSL, CELF6, ARIH2, NUP50, SLC6A19, GABRB2, KLF11, DORIP1, ZNF827, NAV1, THRA, CYTH1, TMEM170B, IFFO2, H3-3B, FNBP1L, KLHL29, DLGAP2, SH3D19, TRIM66, AAK1, ARK2C, MCMBP, TMEM121B, SHISA7, E2F7, TMEM168, GATA3, CNNM4, IGSF1, DOCK11, MAP3K7, CCDC71L, ARRDC3, NUFIP2, SON, PAPOLA, DVL3, TNRC6B, STARD13, TMEM132B, CAMK2G, IGDCC4, MTSS2, NCOR2, CTDSPL, GATA6, BCL2L2, CTDSPL2, AGPAT3, BAZ2B, RASL10B, KCNC3, WNT9B, BTRC, CAMK2B, ESRRG, FZD2, MAPRE1, JARID2, CLASP2, KLC2, ST6GALNAC6, FADS3, IRS1, SOBP, TENT4B, ANKFY1, MTMR3, GTF2H1, KIAA1549, PRRT3, MLLT6, GPR61, PPARGC1B, MED1, SLC38A2, FOSL2, ARNT, GJA9, TMOD1, MAP3K2, SMTNL2, NR6A1, RORA, WWC2, CSMD1, MTF2, ZDHHC18, BBX, CEP85L, SMURF1, MAPKBP1, ERI3, ZXDC, HTT, EPHA4, TBX5, EPHA5, ARSJ, NCOA6, DAZAP1, SDC1, NPAS3, CPNE2, ZNF608, RIMS2, SNX12, HDAC4, ADGRL1, NFASC, PTEN, ONECUT1, RNF180, E2F3, SMAP1, CREB1, XRN1, BLZF1, CRK, CHL1, INHBB

Column: 41598_2026_65222_MOESM5_ESM.xlsx-MiRBASE-Human
Genes (349): TSEN34, FLRT2, AAK1, CADM1, TRIM66, PAX1, GATAD2A, XPNPEP3, UBE2I, ABTB3, DCAF4L1, COPS7B, ITPKC, RNF20, ANKS1A, TNFSF8, POP1, WDR26, DLG5, KLF4, SH3TC2, OPRM1, ACTG1, LIX1L, TLE3, CNN1, HCN1, HTT, ADGRG2, TMEM268, TENM2, SIX4, BAZ2B, ARHGEF12, USP12, SAXO6, ALX3, SERTM1, ANKRD13A, PHLPP2, BCR, EIF5A2, RPS6KA5, CNST, TMEM121B, PRKCI, SERTAD2, TMEM132B, SHANK3, OPN4, GATA6, SEC14L1, EDEM1, KCTD16, HNRNPK, TMEM183A, MSL3, TFRC, POLH, CLEC18A, PRTG, TMED3, KCNJ3, INO80D, VPS13D, HOXA3, L3MBTL3, CHD6, RORA, NETO1, SLC7A1, ITSN1, ZBTB6, AGPAT3, GRIK4, PTPN4, KCNJ6, MAPKBP1, SNU13, FUS, FANCC, GPR3, WDR55, CEP170, GIMAP8, RNF112, ARL13A, NR4A3, C6orf132, GRIK1, DOK5, ACVR2A, GSPT1, ZSCAN1, ATP6V0D2, NEDD4L, CREBL2, EPHA8, SPAG9, TMEM168, WWC2, KCTD18, TRIQK, SLC30A2, CLTRN, KLF7, SCN3A, EPHA2, LGALSL, TRMT2B, HOXD10, CNIH4, SIGLEC11, USP15, ZC2HC1C, XRN1, PRLR, PATL1, BDNF, CADM2, ERAP2, FSD2, IFFO2, NR6A1, CEP350, EBF2, CPD, CTNNBIP1, TXLNB, CAVIN2, MTSS2, SLC25A53, MLEC, ELOVL2, MCM7, CCNB3, TIAM1, ANK1, ITGB8, SETD5, SLC24A4, ARSJ, TSPAN33, RPRD1A, PRRT3, TRIM36, CCDC177, SCGB2A2, ZNF502, PLA1A, CSRNP3, BPNT2, PIK3CA, LRRC8C, MDGA2, NUP50, LRRFIP1, PEX5L, ID4, CCDC88A, LRP12, KANSL3, HOXB3, RB1CC1, SMPD3, PCLO, LCA5, CREB1, FIGN, FAM91A1, ZC3HC1, KLHL29, GTF2H1, CYTH1, GCNA, CYP7B1, UTP14A, SLC35E1, BLOC1S5, ARG2, URGCP, UTP14C, CTNNA1, KCNH5, GLS, USP46, KIAA1549, TBX5, SLC35F5, SH3D19, SMIM10L1, CEP85L, PDZD8, PRKAA2, SNX4, WNT9B, CSMD1, TRMT10A, ZNF660, FNBP1L, JARID2, SKA1, RTN4R, GABRB2, BACH2, RBMS3, CLEC18C, BLZF1, ZNF780B, LSS, CNOT9, SUMF1, TPM4, ATF2, RNF186, GALNT1, RPL13A, MAGEC2, LRRC8B, NR5A2, HOXA1, ANXA7, HERC6, ATP6V1B2, FMNL2, MTF1, EPN3, MAP4K4, CSGALNACT1, ZSCAN22, MICB, UNC5B, CNOT6, MAPRE1, KLC2, SEC22C, ZNF367, CDC14A, CRK, TNIK, DAZAP1, TRIM2, ARSK, RAP2A, EPHA5, SGCZ, INSYN2A, KLF11, GATA3, CAMK2B, NCOA6, IL5RA, FRS2, GOLGA3, YAF2, FCF1, MLLT6, LRRC17, ARK2C, THEM4, DOCK11, SMURF1, PDE1C, RFPL2, IGF2R, INF2, CCDC186, DENND6A, SON, UBE2K, PDE7A, EPHB2, IGDCC4, NCOR2, KCNA6, LHFPL4, HRH4, NKTR, SUN2, BCL2L11, NFASC, RGS8, RALGPS1, PIK3C2G, ERI2, INHBB, VDR, ZNF445, SMAP1, CRLF3, CLCC1, BAZ1B, UNC13A, TMOD1, BBX, FAM111B, PAFAH1B1, MAP3K7, MTF2, KCNA1, ANKFY1, ZMYND11, MTMR3, ZNF492, UBOX5, SUSD6, FXR1, PLCXD2, NR2C2, PCDH10, XYLT1, TRA2B, ST6GALNAC6, CDK6, TENT4B, C1QL4, SNX18, SDC1, HAS3, RAPH1, E2F7, SVOP, CABP4, RNF2, BICD2, TFAP2C, MYBL1, SOBP, UNC5D, ACAD11, M6PR, SSPN, KLHDC10, SLC38A2, ZNF154, GRIN3A, COXFA4, CHST4, FAHD2B, TMEM119, MLLT10, CNPY3, CLEC2B, ATCAY, OTULINL, TNRC6B, TGOLN2, JKAMP, CHL1

Column: 41598_2026_65222_MOESM5_ESM.xlsx-MiRBASE-Unnamed_2; 41598_2026_65222_MOESM5_ESM.xlsx-Merge-Rat_Human_1; 41598_2026_65222_MOESM5_ESM.xlsx-Merge-Rat_Human_3
Genes (62): NUP50, MYBL1, SNX4, ZC3HC1, ZMYND11, RGS8, KLHL29, HNRNPK, GRIN3A, SUMF1, SPAG9, SIX4, PATL1, LGALSL, TMEM168, SVOP, SDC1, NR4A3, GATA6, ACTG1, SLC35E1, RB1CC1, BDNF, MTSS2, NR2C2, CSMD1, MAP3K7, KLF4, DOCK11, SHANK3, PIK3CA, BCL2L11, TIAM1, RPRD1A, CLCC1, KLF11, TMOD1, BAZ1B, KCNA6, WWC2, CAMK2B, RAPH1, WNT9B, HAS3, MTF1, SLC38A2, TRIM2, EBF2, TNRC6B, BLZF1, AGPAT3, COPS7B, TRA2B, HOXD10, GTF2H1, NCOR2, ANKFY1, SMURF1, ID4, INSYN2A, E2F7, BICD2

Column: 41598_2026_65222_MOESM5_ESM.xlsx-Diana-Human
Genes (504): GLS, SMAD2, RYBP, RAP2A, ZNF43, GLIPR1, ARG2, PLEKHN1, TBL1X, KHNYN, PIK3C2G, EPN3, NAP1L1, NUP50, CRISP3, WBP2NL, PIK3CA, FSD2, EBF2, PSIP1, HTR7, EFHC1, ATXN7, PIN4, TAF3, RFPL2, PTPRQ, TRMT2B, IRAK4, RAB7B, COPS8, LGALSL, UBE2K, RNF186, BLOC1S5, COQ8B, TNFSF8, KCNA1, P2RX7, TFAP2A, UTP14C, COL4A4, DMTF1, ACTBL2, WDR13, PTPN2, ATRX, SACK1F, GRIN2A, GATA3, SYN3, EPHA10, WSB2, MYT1L, RLIM, ACKR2, ZNF827, ZNF425, CIITA, LYRM7, HOXB3, FGF13, LRRC9, PCDH10, USP46, MTF1, HEATR6, NCOR2, CYP4F12, ESRRG, ARIH2, ARHGEF12, KCTD18, SLC35G1, SLC35F5, WNT9B, CD33, MAGEC2, TFRC, LRRC8C, TTN, PTGR1, ANKRD13A, ZNF254, ALDH7A1, PPARA, ZNF850, H3-3B, RPS29, TBX5, GABPB1, KLF11, CYP51A1, B3GNT5, FANCC, ARK2C, TRIM64B, HAS3, SPAG9, SLC25A53, KANSL3, RPRD1A, CLEC18C, PRRG3, TMEM119, RBBP7, SNX4, EPHB2, NCOA6, ELOVL2, EPHA2, NRBF2, KLF4, PNPLA4, SPDYE16, TGDS, BLZF1, XPNPEP3, SLC30A4, CCDC127, TENT4B, GATAD2B, LSM12, RPL14, ELOVL6, OR4D5, CLEC18A, TRIM38, SON, CTNNBIP1, SETD5, CAPRIN1, FBXO28, SHANK3, GART, PXYLP1, LCA5, PGCKA1, BAZ1B, LIX1L, GABPB2, LYSMD3, LATS1, ARSJ, LRRC8B, ZNF790, GGT6, TMEM168, RASL10B, WTIP, CAVIN2, EPHA8, CCNB3, XRN1, MAP4K5, ACAD11, CSRNP3, PAK5, AGO3, SF3B1, FLNA, TBC1D22B, SLC16A7, TMEM132B, HM13, SLC7A2, AAK1, OTULINL, MAGIX, TMEM121B, CEP85L, CSAG2, UGGT1, ANKH, CABP4, ZSCAN22, CNIH4, SLC60A2, ARL13A, ATF2, NSD1, UBN2, RNF112, INHBB, SKA1, HEMK1, TMEM178B, SLC24A2, CREBL2, FXR1, PDZD8, HDAC4, SLC35E3, PDE12, ONECUT2, MMADHC, NSD3, SLC67A2, ITSN1, ZSCAN1, AGPAT3, SNX18, TRA2B, ELAVL2, CHST6, IFFO2, ACRV1, KLHL21, TRIM56, CADM1, SMTNL2, KLF7, MAPKAPK5, C1QL4, DERL2, NR2F2, CNST, E2F3, PHF10, SORT1, ZDHHC23, MDGA2, GRIN2B, TNRC6B, CNOT6, RNF20, ADGRG2, FRMD1, HELLS, TRIM8, USP15, KCTD16, FCRL3, IGF2R, SDC1, GPCPD1, DCAF4L1, DENND6A, ALX3, NEDD4, HERC6, HOXD10, ALPL, RC3H2, ITGB8, CDC6, CEP170, CSAG1, KCNK12, PURA, ERI3, CCDC71L, NRG1, PSMB2, ATCAY, RNF180, TMEM170B, APOL6, FAM111B, TRIQK, GABRB2, LRRC7, CNN1, GPATCH2L, CEP350, COX20, PRKAA2, SRSF1, CSMD1, PLCXD2, PSD4, TMEM183A, PDE4A, SIGLEC11, HCN1, MYT1, MAP3K7, SLITRK5, RICTOR, SERPINE1, PDE7A, TAF10, CSDE1, CCDC177, TMEM245, FXR2, MAP4K4, SERTM1, TRIM66, KCNJ6, SHISA2, PTPN4, NR4A3, GTF2H1, PAX1, KPNA5, MDM2, NPLOC4, CDC42SE1, NPAS3, SOBP, INSYN2A, CALCR, PLLP, SLC6A19, TMEM192, ZDHHC18, ST8SIA5, RGS8, ZC3HAV1, SPATS2L, VWC2L, SPICE1, CAMK2B, RAB15, GALNT1, PRTG, GPR61, SRGAP1, DAZAP1, WBP11, FBXO24, FLRT2, CFLAR, PDE1C, HACE1, NR6A1, LSS, HOXA3, COL24A1, TYRO3, NDUFAB1, CADM2, ZNF367, KIAA1549, DORIP1, KRTAP22-2, PRKCI, TIAM1, SIGLEC9, KLC2, ACOT13, EPHA5, KCNH5, B2M, IMPA1, FIGN, KAT6B, TAB1, JKAMP, ZNF502, PRRT3, CLASP2, DLG1, ZNF692, NETO1, BAZ2B, PHLDA3, BCL2L11, IL1RAP, DDX10, KCNJ3, ZNF154, CLTRN, NOM1, ERAP2, PRLR, ANK3, BDNF, CHST4, PCBD1, UBE2I, INSIG2, KCNA6, ZNF780B, TBCK, ABI2, TNFAIP2, SCARB2, POP1, HMGXB4, CFAP97D1, JARID2, PLEKHA3, KLHL29, BACH2, TMEM167B, SKA2, RTN4R, FNBP1L, ZC3H12B, FCF1, TGOLN2, E2F7, ZNF280C, OSBPL10, LHFPL4, NR2C2, ZNF492, C6orf132, ARHGAP5, IL1RAPL1, NRP2, YAF2, RB1CC1, COXFA4, ZNF215, ERGIC2, CCDC88A, TSHZ2, CEP63, ZMYND11, MAPKBP1, CRK, SPPL2A, PEDS1, RPS11, RORA, GOLGA3, BCL2L2, SEC22C, ID4, ZNF273, RORB, IGDCC4, WWC2, TRIM36, SVOP, ZFAND5, DOK5, KPNB1, TPM4, ANK1, TSEN34, ST8SIA1, BBX, CEP104, TENM2, NR5A2, GIMAP8, MCM7, CFAP52, CREB1, RNF7, SGCE, SCAND3, B4GALNT1, CYP7B1, L3MBTL3, SHE, IQANK1, NEGR1, BORA, PHLPP2, OTUD1, INO80C, SNX22, MTMR3, AP4E1, UBA6, NCF4, ZBTB6, FBXO22, RILPL1, CDK6, STK32B, TRIM2, PLA1A, ARSK, NLE1, ARMC9, KIAA0753, RNF2, TMOD1, TFAP2C, THEM4, OR52I2, GRIK1, CRLF3, TXLNB, ABCC3, XIAP, OR52K1, INO80D, HDAC8, WNK3, GATA6, CTDSPL, MAPRE1, GFRA2, KSR2, ERCC3, ZNF662, OPN4, SLC39A3, ENTPD1, SLC41A2, DVL3, PRDM11, KCNK9, CBX5, BMP2K, KLHDC10, TRMT10A

Column: 41598_2026_65222_MOESM5_ESM.xlsx-Diana-Rar_Human; 41598_2026_65222_MOESM5_ESM.xlsx-Merge-Rat_Human
Genes (58): CAMK2B, NCOR2, NRBF2, KLF4, RAP2A, NR4A3, CBX5, MAPKBP1, ELAVL2, EBF2, KPNB1, KLC2, NCOA6, EPHA5, NR5A2, RGS8, ZMYND11, WWC2, TENT4B, HOXD10, PDE7A, RYBP, SCARB2, MTMR3, BAZ1B, TFAP2A, MTF1, NR2C2, ALX3, SPAG9, GPCPD1, CTNNBIP1, SLC6A19, TNRC6B, BAZ2B, TMOD1, BCL2L11, ID4, BDNF, TRIM2, DVL3, INHBB, HAS3, AAK1, SNX4, SETD5, KLF11, E2F7, MAP4K5, RB1CC1, TRA2B, KLHL29, SRSF1, ERI3, SDC1, ACTBL2, GTF2H1, TENM2

Column: 41598_2026_65222_MOESM5_ESM.xlsx-Merge-Diana_Mirbase
Genes (28): NR2C2, RB1CC1, KLHL29, BDNF, SDC1, WWC2, NCOR2, MTF1, HOXD10, RGS8, EBF2, E2F7, ZMYND11, KLF11, TNRC6B, TRIM2, ID4, SPAG9, CAMK2B, BAZ1B, GTF2H1, HAS3, TRA2B, BCL2L11, KLF4, NR4A3, TMOD1, SNX4

Column: 41598_2026_65222_MOESM5_ESM.xlsx-Merge-Target_MiR
Genes (45): BICD2, NR4A3, SHANK3, SVOP, MAP3K7, BCL2L11, TIAM1, GATA6, BAZ1B, TMEM168, BDNF, GTF2H1, E2F7, HNRNPK, DOCK11, NCOR2, EBF2, SLC38A2, CSMD1, SDC1, MTSS2, NUP50, MTF1, WWC2, PIK3CA, KLF11, RPRD1A, KLHL29, AGPAT3, TNRC6B, TMOD1, CAMK2B, ACTG1, ZMYND11, BLZF1, HAS3, KCNA6, SPAG9, LGALSL, TRIM2, ANKFY1, NR2C2, WNT9B, SMURF1, HOXD10

Column: 41598_2026_65222_MOESM5_ESM.xlsx-Merge-diana_MiR_Target
Genes (22): TNRC6B, KLHL29, BDNF, EBF2, SPAG9, MTF1, GTF2H1, E2F7, NR2C2, TRIM2, NCOR2, KLF11, ZMYND11, SDC1, HOXD10, HAS3, TMOD1, NR4A3, BCL2L11, CAMK2B, WWC2, BAZ1B

Column: 41598_2026_65222_MOESM5_ESM.xlsx-Merge-Unnamed_14
Genes (14): TMOD1, BCL2L11, NR4A3, CAMK2B, BDNF, ZMYND11, KLHL29, NCOR2, MTF1, TRIM2, SPAG9, BAZ1B, WWC2, NR2C2
